Paper: PMC7994570
Gene lists read by software from the paper's tables and supplementary files (Rummagene). Names were converted to human gene symbols, whatever the organism studied; row order is not kept.

Column: 41467_2021_22088_MOESM4_ESM.xlsx-Fig_S9b-d-Tukeys_post_hoc_adj_p_values
Genes (5): CD80, CD86, CD83, CD40, CD274
